Source: Rummagene, which extracts columns of genes from supplementary tables. Genes are given as human symbols even where the study used another organism, and not in the table's order.

Genes (15): CD4, CD40, IL7R, CD19, ICOS, CD8A, CXCR3, CXCR4, MME, CD274, CD27, CCR7, CD38, CXCR5, CCR5
Column: jvi.01532-24-s0001.pdf-16-Unnamed_0

Genes (5): CXCR3, CCR5, CXCR5, ICOS, CD4
Column: jvi.01532-24-s0001.pdf-17-Target

Paper: PMC11915809
